Paper: PMC12994162
Gene lists read by software from the paper's tables and supplementary files (Rummagene). Names were converted to human gene symbols, whatever the organism studied; row order is not kept.

Column: pnas.2518109123.sapp.pdf-0-VPS27
Genes (10): CHMP3, CHMP6, HPSE, IST1, SNF8, TSG101, VPS25, VPS28, VPS36, VPS4A
